Paper: PMC5928049
Source: Rummagene, which extracts columns of genes from supplementary tables. Genes are given as human symbols even where the study used another organism, and not in the table's order.

Column: 41598_2018_25076_MOESM5_ESM.xlsx-InputToPATHscore_WebTool-hugo_symbol
Caption: Supplementary Table 3
Genes (353): STK24 MAP3K12 MAP3K6 LMTK3 RPSA EIF4G1 CDK12 HCK INHBA JUP RALA SEMA3F TSC1 STK26 MUSK PTPN11 AURKA ERAS MRAS CDKN2C TP73 ERCC2 IGF1R DDR2 ERBB3 PRKACB CDK15 LRP1B XRCC1 SMG1 CDH11 FOXO3 PIK3C2G ATR MAP2K6 PRKCB CDK5 CDC25A CNTN4 STK10 HTT PRKX BUB1 MAPK8 IRAK1 PLCG1 TGFBR1 TAOK3 IRAK2 RYK INSR VEGFC ETS1 AIFM3 PIK3R2 DDR1 MAPK6 VAV1 LMTK2 HRAS RELA BRAF ROCK1 RIPK3 BMX FEZF2 FGFR1 GRK7 HYAL1 MATK RCBTB2 NF1 CDK17 NTRK3 GRK3 SLC38A3 PTCH1 JAK3 RIPK1 BARD1 TYRO3 GRB14 GSK3A PDK1 LRRK2 SMAD2 BMPR1B STK32A PRKG1 PRKD3 CACNA2D2 TYK2 STK38L SHC1 SLA KIT MAP3K4 GPC3 BRCA2 PTK2 SMAD4 RASEF PIM2 LATS2 RBL2 PKN3 MST1R SYK CBLB ABL1 EGFR MASTL PRKAR1A TEC STK36 TEK EPHA5 CDC42BPG MYCN MYC VAV3 MAP3K15 PAK4 CROT MYCL EPHB4 PRKCE ZAP70 RAPGEF1 PRKCG FOS LTK PAK6 CAMKV MKNK1 RET TFDP1 GATA1 SKI RIPK4 AKT3 CTNNB1 ARAF SRMS JAK2 JAK1 TNNI3K RB1 PRKCI EPHA6 DMPK PIK3CG RAB6C PIK3C2A RBL1 FES KRAS PRKDC PIK3CA MAPK7 GNAS PLCG2 EPHB6 ERG ACVR1B IKBKE NTRK1 ABL2 EPHA4 PRKACA MAST4 NOTCH3 NOTCH2 MECOM ATM ACVR1C AURKB PINX1 PDGFRA GCK MET BAX PDGFRB NPRL2 MYB RANBP9 PASK KSR1 CDK13 NLK SHC3 ALK MAML1 JAG2 RAF1 RAB43 MAPK4 PRKCD MST1 PIK3C3 EPHA3 TPTE AXL GSK3B STK11 TP53 MAP4K4 MAP3K3 TRAIP TSHR PTEN EPHA2 MDM2 LATS1 CDK11A MKNK2 EPHA1 ROBO1 PIK3CD ERBB2 ITK MAP3K9 NF2 STAT5A P2RX6 STAT2 STAT6 LZTR1 FGFR2 ANKK1 CCNB3 FRK FER BMPR1A TSC2 KDR VAV2 TGFBR2 CHEK1 LRRK1 TNK2 ZMYND10 SGK2 CSF1R JUNB ROR2 KLF6 FGFR4 HEMK1 PTCH2 CYB561D2 STAT3 FBXW7 CDKN2B CCNT2 ERBB4 RALB MAP3K2 FNDC3A BAP1 LTF INSRR STRADB STK32C IRS1 KMT2A NOTCH4 PHOX2B RHOB MEN1 MINK1 LCK IFRD2 IKBKB DOCK3 MYBL2 SRC RBM5 EPHX1 ACVRL1 MAP4K3 PAK5 FLT4 RPS6KA6 CDC42BPA ACVR2B MERTK GRB7 SEMA3B PI4KA MYO3A RASSF2 PRKCH CCNG1 KLHL22 CDK14 MAP2K5 CASK WT1 KSR2 FYN AKT1 NRK PRKCQ NTRK2 NRAS SLC7A4 MAP4K1 JAG1 CDKN2A PKN2 MAML2 RPS6KA4 TP63 MSH6 APC MAP3K20 PIK3C2B NOTCH1 FH BCL3 CCNE1 TERT BRCA1 CDK7 VHL GAK MAP3K10 PAK3 PTPRG MAST2 STYK1 MYO3B EPHA7 CDH4 CYSLTR2 PRKD1 FLT1 CNTN6 ROBO2 YES1 STAT5B RAP2B MAST1 PTPRD RIN1 CDK9 BCL6 SRPK3 STK3 EPHB1 SMO RPS6KA1

Column: 41598_2018_25076_MOESM5_ESM.xlsx-PATHscore-shortest_gene_s
Caption: Supplementary Table 3
Genes (73): JUNB PRKDC MAP2K6 JAK3 PIK3R2 PTEN RELA FOS HRAS AURKB BRCA1 JAK2 CTNNB1 PRKAR1A AKT3 HCK MAML1 MAPK8 KRAS STAT5B GNAS KLF6 GSK3B PRKACA GATA1 NTRK1 INHBA EGFR FGFR4 CDKN2C JAG1 RAF1 TGFBR2 TFDP1 CDKN2A STK11 STK26 PINX1 SHC1 CYSLTR2 SMAD2 FYN MKNK1 MYC PDGFRB STAT3 SRC RAP2B CDK5 VEGFC CDKN2B PIK3C3 RPSA LCK PAK4 VAV3 VHL PTPN11 AKT1 GCK JUP PRKCI CHEK1 TP53 ATR RHOB NOTCH4 PRKCD RPS6KA1 BAX MDM2 CDK7 STAT2

Column: 41598_2018_25076_MOESM5_ESM.xlsx-PATHscore-longest_gene_s
Caption: Supplementary Table 3
Genes (92): KIT PIK3CA CDC25A MAPK7 NRK TGFBR2 SRC IKBKB RAPGEF1 PTK2 MAP4K4 IRS1 YES1 CCNB3 NOTCH1 JAG1 ROBO1 RAF1 NTRK1 RB1 CTNNB1 MET NF1 JAG2 INSR MST1R TYK2 ERBB4 PRKACB KDR ATR BRAF PDGFRB MDM2 TERT NOTCH3 RBL2 ROCK1 PIK3CG IGF1R RELA FOXO3 PRKDC FGFR4 PIK3C2A PRKCE PRKCD STK11 PLCG1 BRCA1 FLT4 PIK3C2B ATM JAK3 EGFR EPHA4 MAP3K12 CCNE1 SMAD4 ZAP70 PIK3C2G APC DOCK3 NOTCH2 BRCA2 JAK1 VAV1 TSC2 PRKCG ERBB3 RPS6KA4 JUNB ABL1 STAT5A RBL1 EIF4G1 AKT1 CDH4 MAP3K4 JAK2 VAV2 TP53 CASK TEK FBXW7 PTCH1 FGFR1 INHBA FES PLCG2 FLT1 GNAS
